Paper: PMC8667168
Source: Rummagene, which extracts columns of genes from supplementary tables. Genes are given as human symbols even where the study used another organism, and not in the table's order.

Column: fgene-12-734718.nxml--Unnamed_0
Caption: plasma resonance, the interaction between FBN1 and ADAMTS and ADAMTSL proteins has been investigated (**Table 2**)  In vitro and in vivo fibrillins partnersFBN1ADAMTSL2ADAMTSL6LTBP2LTBP3FBN2ADAMTS17
Genes (5): ADAMTSL2, FBN2, LTBP2, LTBP3, THSD4
